Paper: PMC4399393
Gene lists read by software from the paper's tables and supplementary files (Rummagene). Names were converted to human gene symbols, whatever the organism studied; row order is not kept.

Column: 12885_2015_Article_1259.nxml--Gene
Caption: genes regulated by cisplatin was compared to lists of oncogenes (http://www.uniprot.org/uniprot/?query=keyword:KW-0656) and tumor suppressors (http://www.uniprot.org/uniprot/?query=keyword:KW-00**4**)  Cisplatin regulates the expression of tumor suppressors and oncogenesTumor suppressorsSERPINB5TP53INP1SULF1ERBB4BUB1BMAFBSTARD13HIPK2SASH1MTUS1BRCA1ST7RB1IRF1TP63FANCD2OncogenesNCOA1FOSJAK2PRKCAGMPSMYBMLLT3AKAP13JUNMCF2L
Genes (40): ATF3 CADPS2 ERBB4 EYA4 FAS FAXDC2 GADD45A GPHN GPR3 GUCA1B HAP1 HBEGF HES2 HS6ST3 KCNJ8 LAMP3 LIF LTBP1 MAGI1 MLLT3 NEGR1 NFIA NGFR NKX1-2 PLCH1 PLXDC2 PMAIP1 POU3F1 PPP1R9A PRODH PTAFR ROBO1 SAMD12 SEMA5A SERPINB5 SLC52A1 SLCO3A1 SNAI1 SULF1 TIAM1

Column: 12885_2015_Article_1259.nxml--Name
Genes (26): AKAP13 BRCA1 BUB1B ERBB4 FANCD2 FOS GMPS HIPK2 IRF1 JAK2 JUN MAFB MCF2L MLLT3 MTUS1 MYB NCOA1 PRKCA RB1 SASH1 SERPINB5 ST7 STARD13 SULF1 TP53INP1 TP63
